Paper: PMC9606399
Source: Rummagene, which extracts columns of genes from supplementary tables. Genes are given as human symbols even where the study used another organism, and not in the table's order.

Column: Table_4.XLSX-Sheet1-Gene; Table_4.XLSX-Sheet2-Gene
Caption: of the nomogram (Supplementary Figure 3B). The coefficients of this nomogram were in the **Supplementary Table 4**  Click here for additional data file
Genes (6): RALYL, FBXW4, ESM1, MDM4, EHBP1L1, MDFI

Column: Table_1.xlsx-Sheet3-id
Caption: The mRNA sequencing and its clinical data associated with AKI samples and control samples (**Supplementary Table 1**)  Click here for additional data file
Genes (84): CHTF8, PSMG1, ARL10, EIF3J, RANGAP1, C1orf35, ARL6IP6, COL7A1, RAB13, ESM1, NPDC1, PTMS, GPC2, EGFL7, METAP2, VHL, MDM4, NPEPL1, GLYAT, UPF2, CCDC88B, MEIS2, EGF, TNK2, FLI1, IGF2, ADORA2A, ANO8, RALYL, PLEKHA4, PTCH2, KCNK6, HOXA6, UBAP1L, INCENP, USP35, RRP9, ATAD2, FBXW4, TMEM255B, KLHDC4, CA11, PELP1, FMO4, MED18, OGFR, PODXL, UBE2M, FEZF2, BMI1, HOXC8, AEBP2, CDH2, UBTF, ANK3, AGTR1, COL6A1, SLC15A3, ASPHD1, MRI1, FAM50A, BTBD19, HAPSTR1, NAP1L1, PLEKHN1, TVP23C, TRIM65, PNPLA2, ZNF587, PTMA, ZBTB47, GABRA3, ANP32B, NUCLEOLIN, EHBP1L1, ZNF235, PPP4C, GSTA1, GARIN1A, RASGEF1C, TEAD4, MDFI, ZNF785, INAFM1
